Paper: PMC12482622
Gene lists read by software from the paper's tables and supplementary files (Rummagene). Names were converted to human gene symbols, whatever the organism studied; row order is not kept.

Column: 12944_2025_Article_2720.nxml-Table_2-Gene
Genes (7): NR0B2 CYP7A1 ABCG5 ABCA1 ABCG1 ABCG8 CPT1A
